Gene lists read by software from the paper's tables and supplementary files (Rummagene). Names were converted to human gene symbols, whatever the organism studied; row order is not kept.

Genes (94): CCDC71, CERS4, COPS2, COPS3, COPS4, CREB3L1, DEPTOR, DPF2, EGR2, ELF1, ELF2, ELK3, ETS2, ETV5, FEZF2, FLI1, FOXA1, FOXN3, GATA3, GMEB1, GTF2F1, HOXA3, HOXD3, HSF1, IKZF5, IRF3, IRF4, IRF5, IRF6, KIN, KLF10, KLF12, KLF15, KLF4, LARP6, LHX4, MAEL, MEF2C, MKRN2, NFIB, NFIC, NFIL3, NR1H2, NR1H3, NR5A1, PAX6, PAX8, PKNOX1, PREB, PSMD12, RBM22, RXRG, SMAD1, SMAD5, SMAD9, SP2, TADA2A, TEAD2, TERF2IP, TFAP2A, TFCP2, TFDP1, TGIF1, THRA, TP53, TSC22D4, YY1, ZBTB25, ZBTB26, ZBTB43, ZBTB6, ZC3H10, ZDHHC11, ZNF165, ZNF213, ZNF223, ZNF232, ZNF25, ZNF296, ZNF3, ZNF302, ZNF385D, ZNF446, ZNF550, ZNF556, ZNF566, ZNF577, ZNF595, ZNF597, ZNF639, ZNF670, ZNF679, ZNF764, ZSCAN9
Column: CAC2-41-1423-s004.docx-0-TF_name
Caption: Supporting information  Click here for additional data file

Genes (95): CCDC71, CERS4, COPS2, COPS3, COPS4, CREB3L1, DEPTOR, DPF2, EGR2, ELF1, ELF2, ELK3, ETS2, ETV5, FEZF2, FLI1, FOXA1, FOXN3, GATA3, GMEB1, GTF2F1, HOXA3, HOXD3, HSF1, IKZF5, IRF3, IRF4, IRF5, IRF6, KIN, KLF10, KLF12, KLF15, KLF4, LARP6, LHX4, MAEL, MEF2C, MKRN2, NFIB, NFIC, NFIL3, NR1H2, NR1H3, NR5A1, PAX6, PAX8, PKNOX1, PREB, PSMD12, RBM22, RXRG, SMAD1, SMAD5, SMAD9, SP2, TADA2A, TEAD2, TERF2IP, TFAP2A, TFCP2, TFDP1, TFE3, TGIF1, THRA, TP53, TSC22D4, YY1, ZBTB25, ZBTB26, ZBTB43, ZBTB6, ZC3H10, ZDHHC11, ZNF165, ZNF213, ZNF223, ZNF232, ZNF25, ZNF296, ZNF3, ZNF302, ZNF385D, ZNF446, ZNF550, ZNF556, ZNF566, ZNF577, ZNF595, ZNF597, ZNF639, ZNF670, ZNF679, ZNF764, ZSCAN9
Column: CAC2-41-1423-s004.docx-2-Transcription_factor
Caption: Supporting information  Click here for additional data file

Paper: PMC8696226
